Gene lists read by software from the paper's tables and supplementary files (Rummagene). Names were converted to human gene symbols, whatever the organism studied; row order is not kept.

Genes (13): KDELR3 HDAC4 PAM TPI1 CHST6 DCN VCAN STC1 CASP6 PLOD1 SLC16A3 CLDN9 GYS2
Column: fgene-11-566918.nxml--Gene
Caption: a gene was regarded as significantly different if HR ≠ 1, p < 0.05 (**Table 1**)  Summary of the differential analysis, univariate cox analysis, and Coef. of the genes in BLCAPAMSLC16A3STC1CLDN9TPI1HDAC4KDELR3CASP6CHST6VCANGYS2DCNPLOD1

Genes (10): CASP6 KDELR3 CHST6 HDAC4 VCAN SLC16A3 CLDN9 PAM TPI1 STC1
Column: Table_1.DOCX-0-Gene
Caption: performed as we previously described (Chen et al., 2020). Primer sequences are listed in **Supplementary Material**  Click here for additional data file

Paper: PMC7786194
